Paper: PMC12461871
Source: Rummagene, which extracts columns of genes from supplementary tables. Genes are given as human symbols even where the study used another organism, and not in the table's order.

Column: fcvm-12-1653314.nxml-Table_2-Gene_symbols
Genes (5): CXCL8, IL1B, IL6, PTGS2, TNF

Column: fcvm-12-1653314.nxml-Table_3-Key_TF
Genes (7): CEBPD, EGR1, EGR2, FOS, JUN, JUNB, ZFP36
